Paper: PMC11379473
Gene lists read by software from the paper's tables and supplementary files (Rummagene). Names were converted to human gene symbols, whatever the organism studied; row order is not kept.

Column: goae084_supplementary_data.docx-0-Gene
Genes (9): ACTB, ARRB1, CLDN1, MFN2, MT-CO2, MT-CYB, OCLN, PINK1, PRKN
